Gene lists read by software from the paper's tables and supplementary files (Rummagene). Names were converted to human gene symbols, whatever the organism studied; row order is not kept.

Genes (11): ACTB, BAX, BCL2, CASP3, CAT, G6PD, GAPDH, HPRT1, PCNA, SRY, TP53
Column: 41598_2022_Article_9895.nxml--Genes
Caption: initial denaturation at 96 °C/6 min and 6 cycles of touchdown PCR at 95 °C/**3**  Primers used for sex determination of embryos and gene expression studyAMELSRYACTBGPxSOD1 (Cu/Zn-SOD)SOD2 (Mn-SOD)CATGAPDHG6PDHPRTBCL2BAXP53CASP3PCNA

Paper: PMC8991187
